Source: Rummagene, which extracts columns of genes from supplementary tables. Genes are given as human symbols even where the study used another organism, and not in the table's order.

Genes (7): BRCA2, RAD51D, PALB2, RAD51C, PAX8, BRIP1, BRCA1
Column: kwae301.nxml-Table_6-Gene

Paper: PMC11978604
